Paper: PMC13540958
Gene lists read by software from the paper's tables and supplementary files (Rummagene). Names were converted to human gene symbols, whatever the organism studied; row order is not kept.

Column: 13293_2026_941_MOESM5_ESM.xlsx-Motif_enrichment_analysis-Unnamed_1
Genes (120): A1CF, ACO1, BOLL, CPEB1, CPEB2, CPEB3, CPEB4, DAZ2, DAZ3, DAZL, EIF4B, EIF4G2, ELAVL1, ELAVL2, ELAVL3, ELAVL4, FUBP1, FUBP3, FUS, G3BP1, G3BP2, HNRNPA0, HNRNPA1, HNRNPA2B1, HNRNPA3, HNRNPAB, HNRNPC, HNRNPCL1, HNRNPCL2, HNRNPCL3, HNRNPCL4, HNRNPD, HNRNPDL, HNRNPF, HNRNPH1, HNRNPH2, HNRNPK, HNRNPL, HNRNPU, IGF2BP1, IGF2BP2, IGF2BP3, ILF2, KHSRP, MBNL1, MBNL2, MBNL3, MEX3A, MEX3B, MEX3C, MEX3D, NONO, NUP42, PABPC1, PABPC1L, PABPC4, PABPC4L, PABPN1L, PCBP1, PCBP2, PCBP3, PCBP4, PPP1R10, PRR3, PSPC1, PTBP1, PTBP2, PTBP3, PUF60, PUM1, PUM2, QKI, RALY, RALYL, RBM15B, RBM23, RBM39, RBM41, RBM45, RBM46, RBM47, RBM5, RBM6, RBMS1, RBMS2, RBMS3, RBMX, RBMXL1, RBMXL2, RBMXL3, RBMY1B, RBMY1D, RC3H1, RC3H2, SF1, SF3B4, SFPQ, SNRPA, SNRPB2, SRRM4, SRSF1, SRSF10, SRSF12, SRSF2, SRSF4, SRSF5, SRSF6, SRSF8, SRSF9, TAF15, TARDBP, TIA1, TIAL1, TRNAU1AP, U2AF2, ZC3H14, ZFP36, ZFP36L1, ZFP36L2, ZNF326

Column: 13293_2026_941_MOESM6_ESM.xlsx-Permutation_Results_AllSexes-Unnamed_1
Genes (140): A1CF, ACO1, BOLL, CELF1, CELF2, CNOT4, CPEB1, CPEB2, CPEB3, CPEB4, DAZ2, DAZ3, DAZAP1, DAZL, EIF4B, EIF4G2, ELAVL1, ELAVL2, ELAVL3, ELAVL4, EWSR1, FUBP1, FUBP3, FUS, G3BP1, G3BP2, HNRNPA0, HNRNPA1, HNRNPA2B1, HNRNPA3, HNRNPC, HNRNPCL1, HNRNPCL2, HNRNPCL3, HNRNPCL4, HNRNPD, HNRNPDL, HNRNPF, HNRNPH1, HNRNPH2, HNRNPK, HNRNPL, HNRNPR, IGF2BP1, IGF2BP2, IGF2BP3, ILF2, KHDRBS1, KHDRBS2, KHDRBS3, KHSRP, LIN28A, MATR3, MBNL1, MBNL2, MBNL3, MEX3A, MEX3B, MEX3C, MEX3D, MSI1, MSI2, NONO, NOVA1, NOVA2, NUP42, PABPC1, PABPC1L, PABPC4, PABPC4L, PABPN1L, PAK4, PCBP1, PCBP2, PCBP3, PCBP4, PPP1R10, PRR3, PSPC1, PTBP1, PTBP2, PTBP3, PUF60, PUM1, PUM2, QKI, RALY, RALYL, RBM15B, RBM24, RBM28, RBM38, RBM41, RBM45, RBM46, RBM47, RBM5, RBM6, RBMS1, RBMS2, RBMS3, RBMX, RBMXL1, RBMXL2, RBMXL3, RBMY1A1, RBMY1B, RBMY1D, RBPMS, RBPMS2, RC3H1, RC3H2, SAMD4A, SAMD4B, SF1, SF3B4, SFPQ, SRSF1, SRSF10, SRSF12, SRSF2, SRSF4, SRSF5, SRSF6, SRSF8, SRSF9, SYNCRIP, TAF15, TARDBP, TIA1, TIAL1, TRNAU1AP, U2AF2, UNK, UNKL, ZC3H14, ZFP36, ZFP36L1, ZFP36L2, ZNF326

Column: 13293_2026_941_MOESM7_ESM.xlsx-BPA_vs_RNA_docking_Results-Table_S7_Molecular_docking_analysis_between_RBPs_and_BPA
Genes (43): ACO1, CPEB1, EIF4B, ELAVL1, ELAVL2, ELAVL3, ELAVL4, FUBP1, FUBP3, HNRNPC, HNRNPD, HNRNPDL, KHSRP, MBNL1, MBNL2, MBNL3, NONO, PCBP1, PCBP2, PCBP3, PCBP4, PUM1, PUM2, RALY, RALYL, RBM45, RBMX, RBMXL1, RBMXL2, RBMXL3, SFPQ, SRSF1, SRSF2, SRSF4, SRSF5, SRSF6, SRSF8, TARDBP, TIA1, TIAL1, ZFP36, ZFP36L1, ZFP36L2

Column: 13293_2026_941_MOESM8_ESM.xlsx-Both_Sexes_canonnical_pathways-Unnamed_4
Genes (25): ARHGEF2, CALCRL, CD36, CNOT7, CSF3R, CXCL12, DAB1, DDX5, EXOC2, GABBR2, GLS2, GSN, HGS, IKBKG, MTA1, MTR, PPCDC, PTPN13, RNF41, SMARCA2, SNIP1, SORBS1, STRADA, TNNT1, TYMP

Column: 13293_2026_941_MOESM8_ESM.xlsx-Male_canonnical_pathways-Unnamed_3
Genes (7): CAMK2D, CSTF2, EXTL3, HNRNPC, PKM, PSAP, VDAC3

Column: 13293_2026_941_MOESM8_ESM.xlsx-Female_canonical_pathways-Unnamed_3
Genes (9): AGPAT3, EXOC2, GABBR2, HNRNPC, MGST3, PECAM1, PSAP, SORBS1, VAMP2

Column: 13293_2026_941_MOESM9_ESM.xlsx-GO_Molecular_Function_male-Genes
Genes (49): ADAM22, APP, BMAL1, BRSK2, CACNA1A, CAMK2B, CCNT2, CPSF6, DHX15, DST, EIF5A, FARS2, GABRG2, GANAB, GFRA1, GRM7, HMGA1, HNRNPC, KIDINS220, KIF21A, LINGO1, LIPA, MAPT, MARCHF7, MED13, MFHAS1, MTSS1, MYO18A, NAA60, NCOA6, NOVA1, NRCAM, OSBPL2, PAK3, PAQR7, PI4KB, PRR3, PSAP, REV3L, RHBDL3, SH2B2, SMARCA2, SYNGAP1, TAOK2, TCF12, TRA2B, TRRAP, TTYH3, UBE2J2

Column: 13293_2026_941_MOESM9_ESM.xlsx-SynGO_Male_DAS-Genes
Genes (22): ADAM22, APP, CACNA1A, CADPS, CAMK2B, DBN1, DMXL2, EPN1, FLOT2, GABBR1, GABRG2, GPM6A, GRM7, HNRNPAB, LRP8, LZTS3, OSBPL2, RELN, SH3GLB2, SRCIN1, SYNGAP1, TAOK2

Column: 13293_2026_941_MOESM9_ESM.xlsx-GO_Molecular_Function_F_DAS-Genes
Genes (42): ADAM23, ADCYAP1R1, AFG2A, AGRN, APP, ARHGEF10L, CAMK2B, CAMKK2, CLIP1, CLTC, DCUN1D4, DLG3, DPF2, EIF4G3, FUNDC2, GDPD2, GTF2IRD1, HNRNPA1, HNRNPC, IFNAR1, IMPDH2, JMJD6, KCNQ2, MAPT, MYH10, NCOA6, NPEPPS, NSFL1C, OPA1, OSBPL2, PCYT2, PGGT1B, PSAP, PTPRD, RALA, RBMS1, REV3L, RNASEH2A, SETX, SIN3A, TFAP2B, UAP1

Column: 13293_2026_941_MOESM9_ESM.xlsx-SynGO_Female_DAS-Genes
Genes (13): AGRN, APP, CAMK2B, CLTC, DLG3, ERBIN, MYH10, NRCAM, NTNG1, OSBPL2, PTPRD, RALA, RTN3
